Gene lists read by software from the paper's tables and supplementary files (Rummagene). Names were converted to human gene symbols, whatever the organism studied; row order is not kept.

Genes (6): GAPDH HOXA5 HOXA1 GRM8 HOXA3 GLCCI1
Column: 13072_2016_106_MOESM5_ESM.docx-0-Gene_name

Genes (14): HOXA6 HOXA4 HOXA10 HOXA5 HOXA2 CFTR HOXA9 HOXA1 HOXA7 GLCCI1 HOXA11 HOXA13 CTCF HOXA3
Column: 13072_2016_106_MOESM5_ESM.docx-1-Gene_name

Paper: PMC5135769
